Paper: PMC11485074
Source: Rummagene, which extracts columns of genes from supplementary tables. Genes are given as human symbols even where the study used another organism, and not in the table's order.

Column: 439_2024_Article_2696.nxml-Table_4-Gene
Genes (6): BRSK2, CRHR1, MAPT, MUC2, PTK6, ULK3

Column: 439_2024_2696_MOESM1_ESM.xlsx-Table_S5-Table_S5; 439_2024_2696_MOESM2_ESM.xlsx-Table_S5-Table_S5
Genes (64): ACTRT3, AP2A2, AP4M1, ARHGAP27, ARL17B, AZGP1, B4GALNT4, BAHD1, BRSK2, C15orf62, CCDC32, CHID1, CHST14, CNPY4, COPS6, CPLX3, CRHR1, DNAJC17, FAM13A, FNDC11, GAL3ST4, GCHFR, GMEB2, GPC2, HELZ2, IFITM3, KANSL1, KNL1, KRTAP5-6, LINC02210-CRHR1, LMAN1L, LRRC34, LRRC37A, MAPT, MBLAC1, MCM7, MOB2, MPI, MUC2, MUC5AC, MUC5B, MUC6, MYNN, PGGHG, PIDD1, PTK6, RAD51, RMDN3, RPLP2, RPUSD2, RTEL1, SCAMP2, SNRPC, SPPL2C, SRMS, STH, STMN3, TAF6, TOLLIP, TRAPPC14, ULK3, ZKSCAN1, ZNF3, ZSCAN21
